Paper: PMC7566881 (part 2 of 2)
Source: Rummagene, which extracts columns of genes from supplementary tables. Genes are given as human symbols even where the study used another organism, and not in the table's order.

Column: NIHMS1587165-supplement-1587165_Sup_Tab_5.xlsx-C12orf49-C-PreyGene
Caption: a strong enrichment of proteins localizing to the endoplasmic reticulum (ER) lumen (Fig. 5b, **Supplementary Table 5**)
Genes (879): AAAS, ABCA2, ABCD3, ABHD12, ABHD3, ACACA, ACACB, ACOT7, ACP2, ACTB, ADAM10, ADAM11, ADAM15, ADAM17, ADAM21, ADAM22, ADAM23, ADAM9, ADAMTS1, ADAMTS2, ADAR, ADGRL2, ADGRV1, ADPGK, AGPAT1, AGRN, AHNAK, AHSA1, AKAP1, ALB, ALDH18A1, ALG9, ANOS1, ANTXR1, ANXA2, APLP2, APMAP, APOE, APP, ARB2A, ARCN1, ARF4, ARSA, ARSB, ARSK, ASAH1, ASCC3, ASIC1, ASPH, ASTN1, ATAD2, ATAD3A, ATF6, ATF6B, ATP1A1, ATP1B3, ATP2A2, ATP5F1A, ATP6AP1, ATP6AP2, ATRN, B3GALT6, B3GAT3, B3GLCT, B4GALNT1, B4GALNT3, B4GALT1, B4GALT4, B4GALT5, B4GALT7, B4GAT1, BACE2, BCAP29, BCAP31, BCHE, BLVRA, BMP1, BMP3, BMP6, BMP7, BPNT2, BRCA2, BRI3BP, BSG, BTN2A1, C1GALT1, C1GALT1C1, CACHD1, CACNA2D1, CACNA2D2, CACNA2D3, CAD, CADM1, CALR, CALU, CAND1, CANX, CAPZB, CCDC134, CCDC47, CCN1, CCPG1, CCT3, CCT4, CCT5, CCT8, CDC50A, CDH2, CDON, CELSR1, CEMIP2, CEP350, CERCAM, CES3, CFL1, CFL2, CGREF1, CHID1, CHPF, CHPF2, CHST10, CHST11, CHST12, CHST14, CHSY1, CHSY3, CKAP4, CLCC1, CLGN, CLN5, CLPTM1, CLPTM1L, CLSTN1, CLU, CNNM2, CNNM3, CNPY2, CNPY3, CNPY4, CNTN1, CNTNAP1, CNTNAP3, COA1, COCH, COL14A1, COL18A1, COL21A1, COL2A1, COL4A2, COL6A1, COLEC12, COLGALT1, COLGALT2, COPA, COPB1, CPD, CPE, CPVL, CREB3L2, CRELD1, CRISPLD1, CRKL, CRTAC1, CRTAP, CSGALNACT2, CSRP2, CTSA, CTSC, CTSD, CTSV, CUX1, CYB5D2, DCBLD2, DDOST, DDX17, DDX21, DDX24, DDX39A, DDX39B, DDX3X, DDX5, DHCR24, DHCR7, DHX30, DHX9, DIPK1A, DIPK1B, DIPK2A, DNAJB11, DNAJB12, DNAJB14, DNAJC1, DNAJC10, DNAJC16, DNAJC18, DNAJC3, DNASE2, DPY19L3, DPY19L4, DSC2, DSC3, DSE, DSG2, DSP, DYNC1H1, ECE1, ECEL1, EDC3, EDEM1, EDEM2, EDEM3, EEF1A1, EEF2, EFCAB14, EFNB1, EGFL7, EGFLAM, EGFR, EIF2AK3, EIF4A1, EIF4B, EIF4G1, ELAVL1, EMC1, EMILIN2, EMILIN3, ENDOD1, ENPP1, ENTPD6, ENTPD7, EOGT, EPCAM, EPDR1, EPHA2, EPHA3, EPHA6, EPHA7, EPHA8, EPHB4, EPRS1, ERAP1, ERAP2, ERBB4, ERC1, ERGIC3, ERLEC1, ERLIN1, ERLIN2, ERN1, ERO1A, ERO1B, ERP29, ERP44, ERVMER34-1, EXT1, EXT2, EXTL2, EXTL3, FAM234A, FAM234B, FAM3A, FAM3C, FARSB, FASN, FAT1, FBL, FBN2, FGFR3, FICD, FKBP10, FKBP11, FKBP7, FKBP9, FKRP, FLNA, FLT1, FOXRED2, FRAS1, FREM2, FSTL1, FSTL4, FUCA2, FZD6, GAA, GALNS, GALNT1, GALNT11, GALNT12, GALNT13, GALNT14, GALNT16, GALNT2, GALNT3, GALNT6, GALNT7, GANAB, GART, GAS6, GBA1, GCN1, GCNT1, GDF11, GGH, GLA, GLB1, GLB1L, GLB1L2, GLCE, GLG1, GLRB, GLT8D1, GNL3, GNPTAB, GNPTG, GNS, GOLIM4, GOLM1, GOLM2, GPAA1, GPATCH1, GPATCH4, GPC2, GPC3, GPC4, GPC6, GPX3, GPX8, GRAMD1A, GSPT1, GSR, GUSB, GXYLT1, GXYLT2, H1-2, H1-3, H2AC8, H2BC3, H2BC5, H3C7, H4C11, HACD3, HAPLN3, HCFC1, HELLS, HEXA, HEXB, HLA-A, HLA-B, HLA-C, HLA-DMB, HLA-DQB1, HLA-DRB1, HLA-DRB3, HLA-E, HLA-F, HLCS, HNRNPA1, HNRNPA2B1, HNRNPF, HNRNPH1, HNRNPK, HNRNPL, HNRNPM, HNRNPU, HNRNPUL1, HS2ST1, HS6ST2, HS6ST3, HSP90AA1, HSP90AB1, HSP90B1, HSPA13, HSPA1B, HSPA5, HSPA8, HSPD1, HTATIP2, HUWE1, HYOU1, IGF1R, IGF2R, IGFBP2, IGSF3, IKBIP, IL17RA, INCENP, INSR, INTS2, IPO5, IRS4, ITGA2, ITGA4, ITGA6, ITGA7, ITGA8, ITGAV, ITGB1, ITGB5, ITM2C, ITPR2, ITPR3, ITPRIP, JAG2, JAM3, JPT2, KHSRP, KIAA0319L, KIAA2013, KLC1, KRT1, KRT10, KRT14, KRT2, KRT5, KRT9, L1CAM, LAMA3, LAMA4, LAMA5, LAMB1, LAMB2, LAMC1, LAMC2, LAMC3, LARGE1, LARGE2, LBR, LEMD2, LEMD3, LEPR, LGALS3BP, LGI2, LGMN, LGR5, LIFR, LMAN1, LMAN2, LMAN2L, LMF2, LMLN, LNPEP, LPL, LRIG1, LRIG2, LRIG3, LRP1, LRP11, LRP2, LRP5, LRP6, LRPAP1, LRRC3, LRRC8C, LRRC8D, LRRC8E, LSR, LTBP1, LYPLA2, LYSMD3, M6PR, MAGT1, MAN1A1, MAN1A2, MAN1B1, MAN1C1, MAN2A1, MAN2A2, MAN2B1, MANBA, MANEA, MANEAL, MANF, MAP4, MAT2A, MAVS, MBTPS1, MCCC1, MCM7, MED23, MEGF8, MELTF, MESD, MET, MFGE8, MGA, MGAT1, MGAT2, MGAT5, MIA2, MIA3, MICA, MICAL2, MINPP1, MKI67, MLEC, MMP15, MOGS, MOXD1, MR1, MRC2, MRPS31, MSH6, MTHFD1, MYBBP1A, MYDGF, MYO6, NAAA, NAALAD2, NAGA, NAGLU, NCEH1, NCLN, NCR3LG1, NCSTN, NDST1, NDST2, NECTIN2, NEK9, NELL2, NENF, NEO1, NETO2, NEU1, NFE2L1, NGLY1, NHLRC3, NID1, NID2, NKRF, NLGN2, NME3, NMU, NOMO2, NONO, NOP2, NOP56, NOTCH2, NPPC, NPTX1, NRCAM, NRP2, NRXN3, NUCB1, NUCB2, NUDC, NUDT9, NUMA1, NUP210, NXPE3, NXPH4, OGFOD3, OS9, P3H1, P3H2, P3H3, P3H4, P4HA1, P4HA2, P4HB, P4HTM, PACC1, PAK2, PAM, PARK7, PARP1, PBXIP1, PC, PCBP1, PCBP2, PCCA, PCMT1, PCNA, PCSK5, PCSK6, PCYOX1, PCYOX1L, PDCD6IP, PDF, PDGFC, PDIA3, PDIA4, PDIA5, PDIA6, PDPN, PEF1, PFN2, PGAP1, PGAP6, PGRMC2, PHB1, PIGB, PIGG, PIGK, PIGO, PIGS, PIGT, PIGW, PKM, PLA2G15, PLAT, PLBD2, PLD3, PLOD1, PLOD2, PLOD3, PLPBP, PLXNA1, PLXNA2, PLXNA3, PLXNB1, PLXNB2, PMS1, POC1B-GALNT4, PODXL, POFUT1, POFUT2, POFUT3, POFUT4, POGLUT1, POGLUT2, POGLUT3, POMGNT1, POMGNT2, POMT1, POMT2, POR, PPIB, PPIC, PPP1R15B, PPP2R1A, PPP2R2A, PPT1, PPT2, PRCP, PRDX1, PRDX2, PRDX3, PRDX4, PRDX6, PRKCSH, PRKDC, PROCR, PROS1, PRSS12, PRXL2A, PSAP, PTGFRN, PTK7, PTPN1, PTPRK, PTPRU, PXDN, QPCTL, QSOX1, QSOX2, RACK1, RAD51C, RAN, RANBP2, RARS1, RBM14, RCC2, RCN1, RCN2, RDH11, RNASET2, ROR2, RPL10, RPL11, RPL13, RPL14, RPL15, RPL17, RPL18, RPL18A, RPL21, RPL23, RPL24, RPL28, RPL3, RPL34, RPL4, RPL5, RPL6, RPL7A, RPL8, RPN1, RPN2, RPS11, RPS14, RPS15A, RPS16, RPS2, RPS20, RPS23, RPS26, RPS27, RPS27A, RPS28, RPS3, RPS4X, RPS6, RPS8, RPS9, RRBP1, RSL1D1, RXYLT1, SCAP, SCARB1, SCARB2, SCPEP1, SDF4, SEC22B, SEC63, SEL1L, SELENOF, SELENON, SELENOT, SEMA3A, SEMA3C, SEMA3D, SEMA6A, SERBP1, SERPINH1, SFPQ, SFRP1, SGPL1, SGSH, SHTN1, SIAE, SIGMAR1, SIL1, SLC12A2, SLC16A1, SLC1A3, SLC25A1, SLC25A3, SLC25A5, SLC25A6, SLC38A10, SLC39A10, SLC3A2, SLC44A1, SLC44A5, SLC9A7, SLC9D1, SLIT2, SLMAP, SMARCA5, SMOC1, SORL1, SORT1, SPATA2, SPCS3, SPINT2, SQSTM1, SRP14, SRPRA, SSR4, SSRP1, ST3GAL4, ST3GAL6, ST6GALNAC3, ST8SIA4, STAU1, STEAP3, STIM1, STIM2, STT3A, STT3B, SUCO, SULF2, SUMF1, SUMF2, SUN1, SUN2, SUSD5, SV2A, SYNE2, SYNE3, SYNRG, TAF1L, TAGLN2, TAPBP, TBR1, TCP1, TCTN1, TCTN2, TCTN3, TENM3, TFRC, TGFB1, TGFBR1, TGFBR3, TGOLN2, THEM6, TIMM50, TIMP3, TKT, TM9SF1, TM9SF2, TM9SF4, TMED10, TMED2, TMED3, TMED4, TMED5, TMED9, TMEM106B, TMEM131, TMEM131L, TMEM132E, TMEM214, TMEM259, TMEM260, TMEM33, TMEM59, TMPO, TMPPE, TMTC1, TMTC2, TMTC3, TMTC4, TMX1, TMX3, TNFRSF10B, TOP2A, TOR1A, TOR1AIP1, TOR1AIP2, TOR1B, TOR2A, TOR3A, TPST1, TPST2, TRAP1, TRIM28, TTC13, TTC17, TUBA1A, TUBA1B, TUBA1C, TUBB, TUBB2A, TUBB2B, TUBB4A, TUBB4B, TUBB6, TUFM, TUSC3, TWSG1, TXN, TXNDC11, TXNDC12, TXNDC16, TXNDC5, UBB, UGGT1, UGGT2, UGT8, UST, UXS1, VCAN, VDAC2, VDAC3, VIM, VLDLR, WLS, WNT10B, WNT11, WNT5A, WNT5B, WSCD1, XAB2, XXYLT1, XYLT2, ZMPSTE24, ZNF107, ZNF281

Column: NIHMS1587165-supplement-1587165_Sup_Tab_5.xlsx-C12orf49-N_starved-PreyGene
Caption: a strong enrichment of proteins localizing to the endoplasmic reticulum (ER) lumen (Fig. 5b, **Supplementary Table 5**)
Genes (1211): AAAS, AAGAB, AAK1, AASDHPPT, ABCA3, ABCB1, ABCC4, ABCD3, ABCF1, ABCF2, ABCF3, ABHD12, ABR, ACACA, ACACB, ACBD3, ACBD5, ACLY, ACOT2, ACOT7, ACSL3, ACTB, ACTMAP, ADAM15, ADAM17, ADAM22, ADAR, ADCY9, AFDN, AGFG1, AGPAT1, AGPAT3, AGTPBP1, AHCTF1, AHCY, AHCYL1, AHNAK, AHNAK2, AHSA1, AKAP1, AKAP11, AKAP12, ALDH18A1, ALDH3A2, ALG9, AMOT, ANGEL1, ANKHD1-EIF4EBP3, ANKLE2, ANKRD13C, ANKRD17, ANKRD28, ANKRD46, ANKRD52, ANKS6, ANO10, ANO6, ANO8, ANXA1, ANXA2, AP3B1, AP3D1, AP4E1, APBB1, APBB2, APC, APOL2, APP, ARAF, ARCN1, ARF1, ARF4, ARF5, ARFGAP1, ARFGAP2, ARFGAP3, ARFIP1, ARHGAP1, ARHGAP35, ARL15, ARL2, ARL6IP5, ARPC5, ASCC3, ASF1B, ASNS, ASPM, ATAD3A, ATF6, ATF6B, ATG2A, ATG2B, ATL1, ATL2, ATP13A1, ATP13A3, ATP1A1, ATP2A2, ATP2B1, ATP2C1, ATP5F1A, ATP6AP1, ATP6V1A, ATP7A, ATP7B, ATXN10, ATXN2L, AUP1, BAG2, BASP1, BAX, BCAP29, BCAP31, BCAS3, BCR, BET1, BET1L, BICD1, BIRC6, BLTP1, BLTP2, BLTP3B, BLVRA, BNIP1, BPNT1, BRAF, BRCA1, BRI3BP, BRIP1, BSDC1, BTN3A1, BTN3A3, BUB1, BUB1B, BUB3, C19orf25, C1orf198, C2CD2L, C6orf47, C9orf72, CAD, CADPS2, CALD1, CAMLG, CAMSAP1, CAND1, CANX, CAPN15, CAPZA1, CAPZA2, CAPZB, CAST, CAV1, CBX1, CC2D1A, CCDC136, CCDC138, CCDC47, CCNB1, CCNB2, CCT2, CCT3, CCT4, CCT5, CCT6A, CCT8, CD2AP, CDC123, CDC16, CDC20, CDC25C, CDC37, CDCA2, CDCA3, CDK1, CDK2, CDK5RAP3, CDKAL1, CDON, CDV3, CENPH, CEP170, CEP350, CEP55, CEP85, CEP97, CERS1, CERS2, CFL1, CHCHD3, CHML, CHMP2B, CHMP4B, CHMP7, CHORDC1, CHP1, CIAPIN1, CIP2A, CISD1, CISD2, CKAP2, CKAP4, CKAP5, CLASP2, CLCC1, CLCN7, CLGN, CLINT1, CLMN, CLPTM1, CMTR1, CNDP2, CNN3, CNOT1, CNOT8, CNST, COG1, COG2, COMMD10, COPA, COPB1, COPB2, COPG2, COPZ1, CORO1C, CORO7-PAM16, CPLX1, CRKL, CRYBG3, CSDE1, CSK, CSRP2, CTBP2, CTPS1, CTTN, CUL4B, CUX1, CYB5A, CYB5R3, CYLD, CYP51A1, DBNL, DCTN2, DDRGK1, DDX17, DDX19B, DDX20, DDX21, DDX24, DDX39B, DDX3X, DDX46, DDX5, DDX50, DENND4A, DENND4C, DENND6A, DENR, DEPDC7, DGKE, DHCR7, DHRS13, DHRS3, DHRS7, DHRS7B, DHX15, DHX29, DHX30, DHX38, DHX9, DIAPH1, DIAPH3, DICER1, DLD, DLGAP5, DNAAF5, DNAJB12, DNAJC1, DNAJC14, DNAJC16, DNAJC21, DNM1L, DOCK6, DOCK7, DPYSL2, DPYSL3, DSG2, DSP, DVL1, DVL2, DVL3, DYNC1H1, ECE1, EDC3, EDF1, EDRF1, EEF1A1, EEF1G, EEF2, EFHD2, EHBP1, EHD1, EHD4, EI24, EIF2A, EIF2AK2, EIF2AK3, EIF3CL, EIF3D, EIF3F, EIF3G, EIF3J, EIF3M, EIF4A1, EIF4B, EIF4G1, EIF4G2, EIF4G3, EIF5, EIF5A, ELOVL2, ELP1, ELP4, EMC2, EMC7, EMC8, EMD, ENO1, ENSA, EPB41, EPB41L2, EPHA2, EPRS1, EPS15L1, ERCC6L, ESYT1, ESYT2, ETF1, EXD2, EXOC4, EXOC7, EZR, FADS2, FAF2, FAM114A1, FAM114A2, FAM117B, FAM169A, FAM177A1, FANCI, FASN, FBL, FERMT2, FHL1, FHOD1, FKBP8, FLII, FLNA, FLOT2, FLVCR1, FNDC3A, FRAS1, FUS, FXR1, G6PD, GAK, GAPDH, GAPVD1, GART, GBA2, GBF1, GCC2, GCN1, GGA1, GGA2, GGCX, GGT7, GHDC, GIGYF2, GJA1, GLO1, GLUD2, GMPS, GNL3, GOLGA2, GOLGA3, GOLGA4, GOLGA5, GOLGB1, GOLPH3, GOPC, GORASP2, GOSR1, GOSR2, GPAT3, GPAT4, GPATCH1, GPATCH4, GPHRA, GPRIN1, GRAMD1A, GRAMD2B, GRIPAP1, GRK2, GSPT1, GSPT2, GSR, GTF3C1, GTF3C5, GTPBP1, GTPBP4, GTSE1, GUCY1B1, H1-2, H2AC8, H2BC3, H2BC5, H3C7, H4C11, HACD3, HACL2, HARS1, HAUS6, HCFC1, HDLBP, HELLS, HERPUD1, HLA-A, HLA-C, HLCS, HM13, HMGCR, HMMR, HMOX2, HNRNPA1, HNRNPF, HNRNPH1, HNRNPK, HNRNPL, HNRNPM, HNRNPU, HOOK1, HP1BP3, HSD17B10, HSD17B12, HSP90AA1, HSP90AB1, HSP90B1, HSPA1B, HSPA5, HSPA8, HSPD1, HSPH1, HUWE1, IARS2, IDI1, IFI16, IFIT5, IFNGR1, IGBP1, IGF2R, ILKAP, INF2, IP6K1, IPO5, IPO7, IPO8, IPO9, IQCB1, IRAK1, IRS4, IST1, ITGB1, ITPR1, ITPR2, ITPR3, ITPRID2, ITPRIP, JMY, JPH1, JPT1, JPT2, KANK1, KBTBD6, KCNH2, KCNQ5, KDM5C, KHSRP, KIAA0319L, KIAA1191, KIDINS220, KIF11, KIF13B, KIF14, KIF15, KIF16B, KIF1A, KIF1C, KIF22, KIF23, KIF5B, KLC1, KNOP1, KPNA3, KPNB1, KRT1, KRT10, KRT18, KRT2, KRT5, KRT8, KRT9, KTN1, LARP1, LARS1, LASP1, LBR, LDHB, LEMD3, LGR4, LGR5, LIMD1, LMAN1, LMF2, LMNA, LMNB1, LMNB2, LNPK, LPCAT2, LPGAT1, LPIN1, LPP, LRBA, LRCH4, LRIG1, LRIG2, LRIG3, LRP2, LRRC40, LRRC59, LRRC8A, LRRFIP1, LRSAM1, LSG1, LSR, LTAP1, LYPLA2, LZIC, MACF1, MACO1, MADD, MAP1B, MAP3K21, MAP4, MAP7D3, MAPRE1, MAPT, MARCHF6, MARCKS, MARCKSL1, MARF1, MARS1, MAT2A, MAVS, MB21D2, MBOAT7, MBTPS1, MCAM, MCCC1, MCL1, MCM5, MCM7, MDN1, MEGF8, MIA2, MIA3, MIB1, MICAL2, MICAL3, MINK1, MIS18A, MKI67, MKS1, MLX, MMGT1, MMS19, MOB3A, MON2, MOSPD2, MPP1, MRE11, MRPS31, MSH2, MSH6, MTDH, MTF1, MTHFD1, MTMR3, MTMR6, MTR, MTRR, MVB12A, MXRA7, MYBBP1A, MYH9, MYO19, MYO1D, MYO1E, MYO6, NACA, NAMPT, NAP1L1, NAP1L4, NAPG, NBAS, NCAPG, NCAPH, NCK1, NCOA7, NDC1, NDRG1, NDRG3, NEBL, NEK1, NEK9, NEMP1, NEO1, NETO2, NF2, NFXL1, NKRF, NONO, NOP2, NOSIP, NPC1, NPEPPS, NPM1, NSDHL, NSUN2, NUCLEOLIN, NUDC, NUDT5, NUMA1, NUP107, NUP133, NUP153, NUP155, NUP160, NUP205, NUP210, NUP214, NUP35, NUP42, NUP50, NUP93, NUP98, NUS1, OCLN, OCRL, ODR4, OGT, ORC3, ORMDL2, OSBPL11, OSBPL2, OSBPL3, OSBPL6, OSBPL8, OSBPL9, OXR1, PABPC1L, PAK2, PALD1, PARK7, PARP1, PARP16, PATL1, PBXIP1, PC, PCBP1, PCBP2, PCCA, PCMT1, PCNP, PCNT, PCNX3, PDAP1, PDCD5, PDCD6IP, PDCL, PDCL3, PDE3B, PDIA3, PDLIM1, PDLIM3, PDLIM5, PDXDC1, PDZD8, PEF1, PEG10, PEX1, PEX14, PEX19, PFN2, PGAM5, PGRMC1, PGRMC2, PHB1, PHGDH, PHKA1, PI4KA, PI4KB, PICALM, PIGO, PIGU, PIK3C2A, PIK3C3, PIKFYVE, PITPNM1, PJA2, PKM, PKMYT1, PKN1, PKN2, PKN3, PLAA, PLD3, PLEKHA8, PLIN3, PLK1, PLPBP, PLXNA1, PLXNB2, PMS1, PNPLA6, PNPLA8, POLR2B, POM121, POM121C, POR, PPAN-P2RY11, PPIA, PPP1CC, PPP1R12A, PPP1R15B, PPP1R2, PPP2R2A, PRAF2, PRDX1, PRDX2, PRDX6, PREB, PRKCD, PRKCH, PRKD3, PRKDC, PRPF3, PRPF8, PRR11, PRRC1, PRRC2A, PRRC2C, PSAT1, PSIP1, PSMA4, PSMC1, PSMC2, PSMC3, PSMC5, PSMD1, PSMD12, PSMD4, PTBP1, PTDSS1, PTPN1, PTPN11, PTPN2, PTPN9, PTPRS, PUS1, PXN, PYM1, RAB10, RAB11B, RAB13, RAB18, RAB1A, RAB1B, RAB21, RAB23, RAB29, RAB33B, RAB3C, RAB3GAP1, RAB3GAP2, RAB6A, RAB7A, RABGAP1, RABGAP1L, RABL3, RABL6, RACK1, RAF1, RAI14, RAN, RANBP1, RANBP2, RANGAP1, RARS1, RASA1, RBM23, RBM28, RCC2, RDH11, REEP1, REEP2, REEP4, REEP5, RER1, RETREG1, RETSAT, RFT1, RGPD6, RHBDD2, RHBDD3, RHEB, RIC1, RINT1, RIOK3, RMDN3, RNF121, RNF130, RNF149, RNF214, RPAP3, RPL10, RPL11, RPL13, RPL13A, RPL14, RPL15, RPL17, RPL18, RPL18A, RPL19, RPL21, RPL23, RPL23A, RPL24, RPL27A, RPL28, RPL3, RPL34, RPL35A, RPL4, RPL5, RPL6, RPL7A, RPL8, RPLP0, RPLP2, RPN1, RPS11, RPS12, RPS14, RPS15A, RPS16, RPS2, RPS23, RPS26, RPS27, RPS28, RPS3, RPS4X, RPS6, RPS6KA3, RPS7, RPS8, RPS9, RPTOR, RRBP1, RRM2, RSL1D1, RTN1, RTN3, RTN4, RUFY1, RUSF1, RUVBL1, SACK1G, SACM1L, SAR1A, SAR1B, SC5D, SCAP, SCD, SCD5, SCFD1, SCFD2, SCYL1, SCYL2, SCYL3, SDE2, SEC13, SEC16A, SEC22B, SEC23IP, SEC24A, SEC24B, SEC24C, SEC31A, SEC61A1, SEC61B, SEC62, SEC63, SELENOS, SEMA6A, SENP1, SENP2, SENP3, SERBP1, SF3B3, SFXN1, SGPL1, SH3GL1, SHB, SHTN1, SIKE1, SIPA1L3, SKA3, SKIC3, SLAIN1, SLAIN2, SLC12A2, SLC12A4, SLC12A6, SLC16A1, SLC1A5, SLC25A1, SLC25A3, SLC25A4, SLC25A5, SLC25A6, SLC27A2, SLC27A3, SLC27A4, SLC30A5, SLC30A6, SLC30A9, SLC33A1, SLC38A2, SLC39A10, SLC4A2, SLC4A7, SLCO4A1, SLK, SLMAP, SMAD2, SMAP1, SMC1A, SMC2, SMCR8, SMG9, SMPD4, SNAP29, SNAP47, SNCA, SND1, SNF8, SNRNP200, SNRPD2, SNRPN, SNX1, SNX14, SNX19, SNX2, SNX6, SNX7, SNX9, SOAT1, SOD1, SORBS1, SPAG5, SPAG9, SPART, SPAST, SPATA2, SPCS2, SPDL1, SPINT2, SPTAN1, SPTLC1, SQLE, SQSTM1, SRA1, SRC, SREBF1, SREBF2, SRGAP2, SRP14, SRP54, SRP68, SRP72, SRPRA, SRPRB, SSR1, SSR4, ST13, STAMBPL1, STAT3, STAU1, STAU2, STBD1, STEEP1, STIM1, STIM2, STING1, STK3, STMN1, STOM, STRN, STT3A, STT3B, STX10, STX17, STX18, STX5, STXBP3, SUCO, SUMO2, SUN1, SUN2, SURF4, SYAP1, SYNE1, SYNE2, SYNE3, SYNJ2, SYNRG, SYT11, SYTL4, TAB1, TACC1, TACC2, TAF1L, TAF7, TAGLN2, TAOK2, TAPT1, TARBP1, TARS1, TBC1D15, TBC1D23, TBC1D24, TBC1D5, TBCE, TBL2, TDP2, TDRP, TECR, TELO2, TENM3, TES, TEX2, TEX264, THADA, THEM6, TIMM44, TIMM50, TK1, TKT, TLN1, TMCC3, TMCO1, TMED8, TMEM109, TMEM131, TMEM131L, TMEM161A, TMEM201, TMEM209, TMEM214, TMEM263, TMEM33, TMEM38B, TMEM9, TMF1, TMOD3, TMPO, TMTC2, TMX1, TMX2, TNPO1, TNPO2, TNRC6A, TOP2A, TOR1AIP1, TOR1AIP2, TP53BP2, TPD52, TPX2, TRAP1, TRIM13, TRIM25, TRIM26, TRIM4, TRIM59, TRIP11, TRIP12, TRIP6, TRPM4, TRPM7, TSC1, TSC2, TSTD2, TTC1, TTC28, TTC9C, TTF2, TTK, TUBA1A, TUBA1B, TUBB, TUBB2B, TUBB4B, TUBB6, TUFM, TWF1, TWF2, TXLNG, TXN, TYW1, UBAP1, UBAP2L, UBB, UBE2J1, UBE2J2, UBE2M, UBE2O, UBR4, UBXN4, UBXN8, UFL1, UGT8, UNC13B, UNC45A, UPF1, USE1, USO1, USP11, USP16, USP19, USP24, USP33, USP5, USP7, USP9X, VAPA, VAPB, VBP1, VCP, VDAC2, VDAC3, VEZT, VIM, VKORC1L1, VMA12, VMA21, VMA22, VPS13A, VPS13B, VPS13C, VPS13D, VPS37A, VRK2, WASHC2A, WASL, WDR18, WDR36, WDR41, WDR44, WDR70, WFS1, WIPI2, WLS, WNK1, WWOX, XAB2, XIAP, XPOT, XRCC5, XRN1, YIPF3, YKT6, YTHDC2, ZC3H15, ZC3HAV1, ZDBF2, ZDHHC13, ZDHHC17, ZFP36L2, ZFYVE1, ZFYVE16, ZFYVE27, ZMPSTE24, ZNF281, ZNF598, ZNF622, ZW10, ZWINT, ZYX

Column: NIHMS1587165-supplement-1587165_Sup_Tab_5.xlsx-C12orf49-C_starved-PreyGene
Caption: a strong enrichment of proteins localizing to the endoplasmic reticulum (ER) lumen (Fig. 5b, **Supplementary Table 5**)
Genes (883): ABCA2, ABCD3, ABHD12, ABHD3, ACACA, ACACB, ACBD5, ACOT7, ACTB, ACVR1B, ADAM10, ADAM11, ADAM15, ADAM17, ADAM21, ADAM22, ADAM9, ADAMTS1, ADAMTS2, ADAR, ADGRG6, ADGRV1, ADPGK, AGPAT1, AHSA1, AKAP1, ALDH18A1, ALG9, ANO6, ANOS1, ANXA2, APLP2, APMAP, APOE, APP, ARB2A, ARCN1, ARSA, ARSB, ARSK, ASAH1, ASCC3, ASPH, ASTN1, ATAD1, ATAD2, ATAD3A, ATF6, ATF6B, ATP1A1, ATP1B3, ATP2A2, ATP5F1A, ATP6AP1, ATP6AP2, ATRN, B3GALT6, B3GAT3, B3GLCT, B4GALNT3, B4GALT1, B4GALT3, B4GALT4, B4GALT5, B4GAT1, BCAP29, BCAP31, BCHE, BLVRA, BMP1, BMP3, BMP6, BMP7, BPNT2, BRCA2, BRI3BP, BTN2A1, C1GALT1, C1GALT1C1, C3orf52, CACHD1, CACNA2D1, CACNA2D2, CAD, CALR, CALU, CAND1, CANX, CAPZB, CCDC134, CCDC47, CCN1, CCPG1, CCT3, CCT4, CCT5, CCT8, CD109, CDC50A, CDH2, CDKN2A, CDON, CELSR1, CEMIP2, CEP350, CEPT1, CERCAM, CES3, CFL1, CGREF1, CHID1, CHPF, CHPF2, CHST10, CHST12, CHST14, CHSY1, CHSY3, CISD1, CKAP4, CLCC1, CLGN, CLN5, CLPTM1, CLPTM1L, CLSTN1, CLU, CNNM2, CNNM3, CNPY2, CNPY3, CNPY4, CNTN1, CNTNAP1, CNTNAP3, CNTNAP3B, COASY, COCH, COL13A1, COL14A1, COL18A1, COL21A1, COL2A1, COL4A2, COL6A1, COLEC12, COLGALT1, COLGALT2, COPA, COPB1, CORO7, CPD, CPE, CPVL, CRELD1, CRISPLD1, CRKL, CRTAC1, CSGALNACT2, CSRP2, CTPS1, CTSA, CTSC, CTSD, CTSV, CTTN, CYB5D2, DCBLD2, DDOST, DDX17, DDX21, DDX24, DDX39A, DDX3X, DDX50, DGKE, DHCR7, DHX9, DIPK1A, DIPK1B, DIPK2A, DNAJB11, DNAJB12, DNAJB14, DNAJC10, DNAJC16, DNAJC3, DNASE2, DNM1L, DPY19L3, DPY19L4, DSC3, DSE, DSG1, DYNC1H1, ECE1, EDA, EDC3, EDEM2, EDEM3, EEF1A1, EEF2, EFCAB14, EFNB1, EFNB2, EGFL7, EGFLAM, EGFR, EIF2AK3, EIF4A1, EIF4B, EIF4G1, ELAVL1, EMC1, EMC7, EMD, EMILIN3, ENDOD1, ENPP1, ENTPD6, ENTPD7, EPCAM, EPDR1, EPHA2, EPHA3, EPHA8, EPHB4, ERAP1, ERAP2, ERC1, ERGIC3, ERLEC1, ERLIN1, ERLIN2, ERMP1, ERN1, ERO1A, ERO1B, ERP29, ERP44, EXD2, EXT1, EXT2, EXTL2, EXTL3, FAM20C, FAM234B, FAM3A, FAM3C, FANCI, FARSB, FASN, FBL, FBN2, FGFR1, FICD, FKBP10, FKBP11, FKBP14, FKBP7, FKBP8, FKBP9, FLNA, FOXRED2, FRAS1, FREM2, FSTL1, FSTL4, FUCA2, FUT8, FZD6, GAA, GALNT11, GALNT12, GALNT13, GALNT14, GALNT2, GALNT3, GALNT6, GALNT7, GANAB, GART, GAS6, GATD3, GBA1, GCN1, GCNT1, GDF11, GGH, GLA, GLB1, GLB1L, GLB1L2, GLCE, GLG1, GLRB, GLT8D1, GLT8D2, GLUD1, GMPS, GNL3, GNPTAB, GNPTG, GNS, GOLIM4, GOLM1, GOLM2, GPAA1, GPATCH1, GPATCH4, GPC3, GPC4, GPC6, GPR108, GPX8, GRAMD1A, GRID1, GSPT1, GSR, GUSB, GXYLT1, GXYLT2, H1-10, H1-2, H1-3, H1-4, H2AC8, H2BC3, H2BC5, H3C7, H4C11, HACD3, HAPLN3, HCFC1, HELLS, HEXA, HEXB, HLA-A, HLA-B, HLA-C, HLA-DQB1, HLA-DRB1, HLA-E, HLA-F, HM13, HMGCR, HNRNPA0, HNRNPA1, HNRNPA2B1, HNRNPF, HNRNPH1, HNRNPK, HNRNPL, HNRNPM, HNRNPU, HS2ST1, HS3ST3A1, HS6ST2, HSP90AA1, HSP90AB1, HSP90B1, HSPA13, HSPA1B, HSPA5, HSPA8, HSPD1, HTATIP2, HUWE1, HYOU1, IARS2, IGF1R, IGF2BP1, IGF2R, IGFBP2, IGSF3, IKBIP, IL17RA, INCENP, INF2, INSR, INTS2, IPO5, IRS4, ITGA2, ITGA4, ITGA6, ITGAV, ITGB1, ITGB5, ITM2C, ITPR1, ITPR2, ITPR3, JAG2, JAM3, JPT2, KHSRP, KIAA0319L, KIAA2013, KIF22, KRT1, KRT10, KRT14, KRT2, KRT5, KRT6B, KRT9, L1CAM, LAMA3, LAMA4, LAMA5, LAMB1, LAMB2, LAMC1, LAMC3, LAMP1, LARGE1, LARGE2, LARS1, LBR, LEMD2, LEMD3, LEPR, LGALS3BP, LGMN, LGR5, LIFR, LMAN1, LMAN2, LMAN2L, LMF2, LMLN, LNPEP, LPL, LRIG1, LRIG2, LRIG3, LRP1, LRP11, LRP6, LRPAP1, LRRC3, LRRC40, LRRC8E, LSR, LYPLA2, LYSMD3, M6PR, MAGT1, MAN1A1, MAN1A2, MAN1B1, MAN1C1, MAN2A1, MAN2A2, MAN2B1, MANBA, MANEA, MANEAL, MANF, MAP1B, MAP4, MAT2A, MAVS, MBTPS1, MCCC1, MCM2, MCM6, MCM7, MED23, MEGF8, MESD, MET, MFGE8, MGAT1, MGAT2, MGAT4A, MGAT5, MIA2, MIA3, MICA, MICAL2, MINPP1, MKI67, MLEC, MOGS, MOXD1, MR1, MRPS31, MSH6, MTDH, MTFR1, MTHFD1, MUL1, MYBBP1A, MYO6, NAGA, NAGLU, NCLN, NCSTN, NDNF, NDST1, NDST2, NECTIN2, NEK9, NELL2, NEMP1, NENF, NEO1, NETO2, NFE2L1, NGLY1, NHLRC3, NID1, NID2, NKRF, NLGN2, NMU, NOMO2, NONO, NOP2, NOP56, NOTCH2, NPDC1, NPEPPS, NPM1, NPNT, NPPC, NPTX1, NRCAM, NRN1, NSUN2, NUCB1, NUCB2, NUDC, NUDT9, NUMA1, NUP210, NXPE3, NXPH4, OCIAD1, OGFOD3, OPA1, OS9, OXSR1, P3H1, P3H2, P3H3, P3H4, P4HA1, P4HA2, P4HB, P4HTM, PACC1, PAK2, PAM, PARK7, PARP1, PBXIP1, PC, PCBP1, PCBP2, PCCA, PCMT1, PCNP, PCSK5, PCSK6, PCYOX1, PCYOX1L, PDIA3, PDIA4, PDIA5, PDIA6, PDPN, PEF1, PEX1, PEX14, PGAP1, PGRMC2, PHB1, PHIP, PIGB, PIGG, PIGK, PIGO, PIGS, PIGT, PKM, PLAT, PLD3, PLD6, PLOD1, PLOD2, PLOD3, PLPBP, PLXNA1, PLXNA2, PLXNA3, PLXNB2, PMS1, PNPLA6, POC1B-GALNT4, PODXL, POFUT1, POFUT2, POFUT3, POFUT4, POGLUT1, POGLUT2, POGLUT3, POMGNT1, POMGNT2, POMT1, PON2, POR, PPIB, PPIC, PPM1L, PPP1R15B, PPP2R1A, PPP2R2A, PPT2, PRCP, PRDX1, PRDX2, PRDX3, PRDX4, PRDX6, PRKCSH, PRKDC, PROCR, PROS1, PRPSAP2, PRSS12, PRXL2A, PSAP, PSMC5, PTGFRN, PTK7, PTPN1, PTPRF, PTPRG, PTPRK, PTPRU, PXDN, QPCTL, QSOX1, QSOX2, RACK1, RAN, RANBP2, RANGAP1, RARS1, RBM14, RBM28, RCC2, RCN1, RCN2, RDH11, RHOT2, RNASET2, ROR2, RPL10, RPL11, RPL13, RPL15, RPL17, RPL18, RPL18A, RPL21, RPL23, RPL24, RPL27A, RPL28, RPL3, RPL34, RPL4, RPL5, RPL6, RPL7A, RPL8, RPN1, RPN2, RPS11, RPS12, RPS14, RPS15A, RPS16, RPS2, RPS23, RPS26, RPS27, RPS28, RPS3, RPS4X, RPS6, RPS8, RPS9, RSL1D1, RXYLT1, SCAP, SCARB1, SCPEP1, SDF4, SEC11A, SEC22B, SEC63, SEL1L, SELENOF, SELENON, SELENOT, SEMA3A, SEMA3C, SEMA3D, SEMA6A, SERBP1, SERPINH1, SF3B3, SFPQ, SFRP1, SFXN1, SGCE, SGPL1, SGSH, SHTN1, SIAE, SIL1, SLC12A2, SLC16A1, SLC1A3, SLC1A5, SLC25A1, SLC25A3, SLC25A4, SLC25A5, SLC25A6, SLC27A3, SLC35B2, SLC38A10, SLC39A10, SLC3A2, SLC44A1, SLC44A5, SLC9A7, SLC9D1, SLIT2, SLMAP, SMARCA5, SMOC1, SNRNP200, SORL1, SORT1, SPART, SPATA2, SPCS3, SPINT2, SQSTM1, SRP14, SRPRA, SSR4, ST3GAL4, ST6GALNAC3, ST8SIA4, STAU1, STC2, STEAP3, STIM1, STIM2, STT3A, STT3B, SUCO, SULF1, SULF2, SUMF1, SUMF2, SUN1, SUN2, SUPT16H, SV2A, SYAP1, SYNE3, SYNRG, SYTL4, TAGLN2, TAPBP, TCP1, TCTN1, TCTN3, TECR, TENM3, TFRC, TGFB1, TGFB2, TGFBR1, TGFBR3, TGOLN2, THEM6, TIMM50, TIMP3, TKT, TM9SF1, TM9SF2, TM9SF4, TMED10, TMED2, TMED3, TMED4, TMED5, TMED9, TMEM106B, TMEM131, TMEM131L, TMEM165, TMEM214, TMEM259, TMEM260, TMEM33, TMEM59, TMPO, TMTC1, TMTC2, TMTC3, TMTC4, TMX1, TMX3, TNFRSF10B, TNFRSF10D, TOP2A, TOR1A, TOR1AIP1, TOR1AIP2, TOR1B, TOR3A, TPST1, TPST2, TRABD, TRAP1, TRIM25, TRIM28, TRIP13, TTC13, TTC17, TUBA1A, TUBA1B, TUBA1C, TUBB, TUBB1, TUBB2A, TUBB2B, TUBB4A, TUBB4B, TUBB6, TUFM, TWSG1, TXN, TXNDC11, TXNDC12, TXNDC16, TXNDC5, UBB, UGGT1, UGGT2, UGT8, USP33, USP9X, UST, UXS1, VCAN, VDAC2, VDAC3, VIM, VLDLR, VMP1, WLS, WNT11, WNT5A, WNT5B, XAB2, XPOT, XXYLT1, XYLT2, ZC3HAV1, ZMPSTE24
